Paper: PMC8052337
Gene lists read by software from the paper's tables and supplementary files (Rummagene). Names were converted to human gene symbols, whatever the organism studied; row order is not kept.

Column: 41420_2021_468_MOESM7_ESM.xlsx-工作表1-ID
Caption: YAP expression and performed RNA sequencing (RNA-Seq) analysis to identify YAP target genes (Fig. **3**)  supplementary data 3. Ferroptosis related genes expression after YAP knocked down
Genes (29): SLC7A11, HMGCR, GSS, NFE2L2, CARS1, EMC2, GCLC, ATP5MC3, AKR1C3, PTGS2, TFRC, MT1G, LPCAT3, NCOA4, SAT1, HSPB1, FANCD2, GCLM, ACSL4, AKR1C1, CS, GLS2, TP53, GPX4, CISD1, CHAC1, DPP4, CBS, AKR1C2
